Paper: PMC13516377
Gene lists read by software from the paper's tables and supplementary files (Rummagene). Names were converted to human gene symbols, whatever the organism studied; row order is not kept.

Column: v1.xml-Table_1-Target
Genes (5): CYP1A2, CYP2C9, CYP2D6, CYP3A4, SLC47A1
